Gene lists read by software from the paper's tables and supplementary files (Rummagene). Names were converted to human gene symbols, whatever the organism studied; row order is not kept.

Genes (8): CD14 CD19 CD33 CD36 CD4 CD8A ITGAX NCAM1
Column: ijgm-16-1047.nxml--Variables

Paper: PMC10040161
